Paper: PMC9643292
Gene lists read by software from the paper's tables and supplementary files (Rummagene). Names were converted to human gene symbols, whatever the organism studied; row order is not kept.

Column: Table_1.xlsx-Sheet1-Supplementary_table_1_The_list_of_fibroblast_specific_genes
Caption: Ethics Committee of Changzheng Hospital. The clinical information of PTC patients was listed in **Table S3**  Click here for additional data file
Genes (99): ADH1B, ADIRF, ANXA2, APOD, APOE, BGN, C1R, C1S, C3, CALD1, CCDC80, CCN1, CCN2, CD63, CD9, CEBPD, CFD, CFH, CLU, COL1A1, COL1A2, COL3A1, COL6A1, COL6A2, COL6A3, COXFA4L2, CPE, CRYAB, CST3, CYP4B1, DCN, DSTN, EFEMP1, EGR1, FBLN1, FBLN2, FBLN5, FBN1, FN1, FRZB, FSTL1, GNG11, GPNMB, GPX3, GSN, HTRA3, ID3, IFI27, IFITM3, IGFBP5, IGFBP6, IGFBP7, KLF4, LGALS1, LHFPL6, LTBP4, LUM, MFAP4, MFAP5, MFGE8, MGP, MGST1, MMP2, MT1A, MYL9, NNMT, PCOLCE, PCOLCE2, PDGFRB, PDGFRL, PI16, PLA2G2A, PLAC9, PMP22, PRELP, PROCR, PSAP, RAMP2, RGS5, S100A13, SELENOP, SEMA3C, SERPINF1, SERPING1, SFRP2, SFRP4, SLPI, SOD3, SPARC, SPARCL1, TAGLN, TCEAL9, THY1, TIMP1, TIMP3, TNXB, TPM1, TPPP3, TSC22D1
